Paper: PMC7438298
Source: Rummagene, which extracts columns of genes from supplementary tables. Genes are given as human symbols even where the study used another organism, and not in the table's order.

Column: 13365_2020_Article_857.nxml--PID_gene
Caption: zoster, varicella pneumonia, and in some cases CNS complications (for an overview, see Table **1**)  Primary immunodeficiencies associated with severe VZV infection and/or CNS complicationsSCIDaCORO1AWASCARMIL2MAGT1STK4CXCR4CD27CD70STIM1POL D1STAT5BDOCK2DOCK8GATA2MCM4GINS1IFNGRSTAT1 LOFTYK2POL III (POLR3 A, C, F)
Genes (17): WAS IFNGR1 DOCK2 CXCR4 CARMIL2 CORO1A STK4 TYK2 GINS1 CD27 MAGT1 STAT5B GATA2 STIM1 DOCK8 CD70 MCM4
